Source: Rummagene, which extracts columns of genes from supplementary tables. Genes are given as human symbols even where the study used another organism, and not in the table's order.

Genes (23): CCL2, CCR7, CD163, CD19, CD2, CD3D, CD3E, CD68, CD79A, CD86, CD8A, CD8B, IL10, IRF5, KIR2DL1, KIR2DL3, KIR2DL4, KIR2DS4, KIR3DL1, KIR3DL2, KIR3DL3, MS4A4A, VSIG4
Column: GRP2022-5288075.nxml--Gene_markers
Caption: Th17 cells, regulatory T cells (Tregs), and exhausted T cells (Tex) in gastric cancer (**Table 3**)  The correlation analysis between ZNF521 and relate genes and markers of immune cells in TIMERHLA-DPB1HLA-DQB1HLA-DRAHLA-DPA1BDCA-1 (CD1C)BDCA-4 (NRP1)CD11c (ITGAX)T -bet (TBX21)STAT4STAT1IFN-γ (IFNG)TNF-α (TNF)GATA3STAT6STAT5AIL13BCL6IL21STAT3IL17AFOXP3CCR8STAT5BTGFβ (TGFB1)PD-1 (PDCD1)CTLA4LAG3TIM-3 (HAVCR2)GZMB

Genes (20): BCL6, CCR8, CTLA4, FOXP3, GATA3, GZMB, HLA-DPA1, HLA-DPB1, HLA-DQB1, HLA-DRA, IL13, IL17A, IL21, LAG3, STAT1, STAT3, STAT4, STAT5A, STAT5B, STAT6
Column: GRP2022-5288075.nxml--STAD_1

Genes (11): CCL2, CD163, CD68, CD86, CSF1R, IL10, IRF5, MS4A4A, NOS2, PTGS2, VSIG4
Column: 5288075.f2.docx-1-Gene_markers
Caption: Table S1. The correlations of ZNF521 expression with immune infiltration levels in 39 cancer types from TIMER. Table S2. Correlation analysis between ZNF521 and relate genes and markers of monocyte and macrophages in GEPIA. ∗P < 0.01; ∗∗P < 0.001; ∗∗∗P < 0.0001  Click here for additional data file

Paper: PMC9606838
